Source: Rummagene, which extracts columns of genes from supplementary tables. Genes are given as human symbols even where the study used another organism, and not in the table's order.

Genes (6): CFTR HBB IL13RA2 MARCO S100A12 SRD5A2
Column: fcell-09-708819.nxml--Unnamed_0
Caption: based on the DrugBank database, and 6 genes were found to interact with drugs (**Table 1**)  The interaction between DMEGs and drugsCFTRHBBIL13RA2MARCOS100A12SRD5A2

Paper: PMC8385720
